Paper: PMC7046601
Gene lists read by software from the paper's tables and supplementary files (Rummagene). Names were converted to human gene symbols, whatever the organism studied; row order is not kept.

Column: 429_2020_Article_2026.nxml--Target
Caption: that visualization in the last step was done using fluorescein isothiocyanate (FITC)-tyramide (1:8,000) and H**2**  Antibodies directed against other targets used in this studyGFAPAldhl1Myelin basic proteinOlig2IBA1Succinyl-lysineVDAC1SUCLG1SUCLG2SUCLA2β-actin
Genes (6): AIF1, GFAP, SUCLA2, SUCLG1, SUCLG2, VDAC1
